Source: Rummagene, which extracts columns of genes from supplementary tables. Genes are given as human symbols even where the study used another organism, and not in the table's order.

Genes (7): TACR3 ZNF483 MC3R MKRN3 KDM5B KDM4C PDE10A
Column: v1.xml-TABLE_1-Unnamed_0

Paper: PMC11444870
